Paper: PMC5752998
Gene lists read by software from the paper's tables and supplementary files (Rummagene). Names were converted to human gene symbols, whatever the organism studied; row order is not kept.

Column: BMRI2017-6456180.nxml--Genes
Caption: Finally, differences in chemokines, interleukins, and granzymes were examined in the two mouse strains (**Table 4**)  The cytokines that were upregulated in BALB/c and C57BL/6 during ECTV infectiondGene symbolIFN-γIFN-ζIFN-α2GzmAGzmBGzmCGzmDGzmEGzmFGzmKKLRG1KLRC1KLRK1CXCL1CXCL5CXCL9CXCL10CXCL11CCL2CCL3CCL4CCL6CCL7CCL8CCL12IL1-αIL1R2IL1F9IL1RAPIL1RNIL2R-βIL2R-αIL12R-β1IL33STAT1STAT2STAT3TNFRSF9
Genes (22): CCL2 CCL3 CCL4 CCL7 CCL8 CXCL1 CXCL10 CXCL11 CXCL5 CXCL9 IL1R2 IL1RAP IL1RN IL33 IL36G KLRC1 KLRG1 KLRK1 STAT1 STAT2 STAT3 TNFRSF9
